Paper: PMC9032385
Gene lists read by software from the paper's tables and supplementary files (Rummagene). Names were converted to human gene symbols, whatever the organism studied; row order is not kept.

Column: molecules-27-02386.nxml--Gene
Caption: SsoAdvanced Universal SYBR Green Supermix (Bio-Rad), and 0.5 μL (500 nM) of each primer (**Table 2**)  Reports the primers used (Sigma-Aldrich–Merck). GAPDH was used as the reference geneIL-1βIL-6COX-2iNOSNLRP3IL-10GAPDH
Genes (5): IL10, IL6, GAPDH, PTGS2, NLRP3
